Gene lists read by software from the paper's tables and supplementary files (Rummagene). Names were converted to human gene symbols, whatever the organism studied; row order is not kept.

Genes (24): ABHD10, ALDH1L1, CAPNS1, CCT4, COMT, COQ5, DMD, DRG2, GC, GRIN2D, HINT1, HTRA2, KALRN, L2HGDH, MYBPH, MYO5C, NDUFA7, NIPSNAP3A, OCIAD1, PLIN5, PPA1, PSMD13, RDH13, TXLNB
Column: ijerph-19-15835.pdf-1-Gene

Genes (58): ACAA2, ACADSB, APRT, ARL6IP5, ATP5MF, BDH1, CACNB1, CAMK2B, CAMK2D, CAMK2G, CAP2, CAPN1, CASK, CENPE, CFAP210, COL15A1, COQ3, CPLANE1, CPT1B, DGLUCY, FANCI, FGB, GLOD4, GPATCH4, HMGCS2, HSPD1, IBA57, KMT2C, LRPPRC, MAPRE3, MATR3, MRPL40, MYLK, NDUFA9, NT5C3A, OPA3, PBXIP1, PGM5, PIGT, PPA2, PPP6C, RAB2A, RNF40, RPL21, RPL27, RPS2, RPS4X, RPS7, RSU1, SPR, SUCLG1, THEM6, TLN1, TOMM40, TRIP10, UFL1, UPF1, YBX1
Column: ijerph-19-15835.pdf-2-Gene

Genes (56): ABHD14B, ACSS1, AKR1C2, AKR7A2, ALAD, ANXA7, COQ7, CSRP1, DCN, DDAH1, DDX39A, EHD2, FAH, GPX1, GRB2, GSS, HSPA9, LAMA3, LGALS1, LMNA, MCCC2, MRPL11, MYL9, NID1, NQO2, NT5C1A, PCBP2, PDIA6, PLG, PON1, PRELP, PRKAG1, PSMB1, PSMB4, PSMC4, PTGES3, RAB14, RP1L1, RPL26, RPS13, RPS18, RRAD, RUVBL2, SAMD15, SERPINH1, SFPQ, SGTA, STIP1, TFAM, TMEM70, TMT1A, TXNDC5, UNC13B, UQCRFS1, VAT1, XIRP1
Column: ijerph-19-15835.pdf-4-Gene

Paper: PMC9740844
